Paper: PMC3102742 (part 2 of 2)
Source: Rummagene, which extracts columns of genes from supplementary tables. Genes are given as human symbols even where the study used another organism, and not in the table's order.

Column: pone.0020584.s001.xls-Table_S3_Minimally_Transformed-Unnamed_1
Caption: ID: cg05485062 (Table 1) as well as for four other probes on the array (**Table S1**)  Minimally transformed cell lines vs cancer cell lines. Illumina probe ID and Gene name are listed.(XLS)  Click here for additional data file
Genes (361): ABTB2 ADAM11 ADAM22 ADAM33 ADAP2 ADCYAP1 ADGRA2 ADSS1 AIP ALAS1 ALPL ALX4 AOX1 APLP1 APOH ARFGAP3 ARHGEF1 ARL10 ARMCX1 ASNS ASS1 ASTN2 ATG9A ATOX1 ATP5MC2 ATPAF1 AUNIP AUP1 AZIN1 B3GALT6 B3GNT4 BATF3 BCAS4 BCL2 BCL3 BDNF BNC2 C19orf53 C1orf122 CA5B CA7 CACNA1G CACNA1S CADPS CALCA CALCR CALHM2 CAMTA2 CASP8 CCT4 CDX2 CELSR3 CENPU CFAP45 CFAP91 CFD CHD4 CHD5 CHFR CHRDL2 CHRM2 CHRNB1 CHRNB2 CIDEB CLDN3 CLK1 CLN8 CLSTN1 CNTFR CNTN2 COL11A2 COL1A1 COL9A2 COL9A3 CPNE5 CPNE7 CPT1A CPXM1 CRABP1 CRIP3 CRX CRYBA2 CRYGN CSMD2 CST6 CTDSP1 CXCL16 CYP1A1 CYTH1 CYTL1 DAPK1 DAPK2 DBNDD2 DCDC2 DDX6 DGAT1 DGCR6L DHH DIPK1B DNAJC28 DNTTIP1 DOC2A DOLK DUS2 DUSP2 ECHDC3 EFNB3 ELN EMX2 ENKD1 EPO ERBIN ERGIC3 ETV3 FAAH FABP5 FAM120B FAM171B FAM3B FANCE FEV FGF11 FGF17 FGF20 FGF22 FGF3 FGF8 FOXD1 FRZB FUCA2 FXYD7 GABRA2 GALR1 GATA4 GATA5 GCM2 GGH GLP1R GNAI2 GNAS GPAA1 GPR6 GRIA4 GRIN2A GRIN2C GRIN3A GTF2F1 GTF2IRD2 GTF3A HAND2 HAPSTR1 HDAC11 HDAC3 HIF3A HMG20B HMOX1 HOXA9 HOXC11 HOXC12 HOXD4 HS3ST2 HSD17B12 HSPA1B HYPK IGF2 IGSF21 IQGAP2 ISL1 ITCH ITGA4 ITPKB KCNF1 KCNIP2 KCNJ11 KCNK6 KCNN3 KCNQ2 KCNQ3 KCNV1 KHNYN KIT KLF12 KLF8 LGR6 LHX3 LHX5 LIN28A LIN7B LOX LOXL1 LYL1 MAP4K1 MBD4 MBNL1 MEGF10 MELTF METRN METTL9 MICOS13 MLST8 MMP25 MND1 MOSMO MPP2 MSI1 MSRB3 MSX1 MTHFD2 MYB MYBL2 NAALAD2 NAB1 NCS1 NDUFB10 NDUFS8 NES NETO2 NEUROD1 NEUROG2 NEUROG3 NFATC2 NHLRC1 NID2 NOC4L NPAS3 NPAS4 NPR2 NR2E1 NSG2 NT5DC1 NUDC OCA2 OLIG3 OXCT2 PACSIN1 PASK PCDHGC3 PDCD1 PDCD4 PDE4B PDE9A PDK4 PDZK1IP1 PEX5 PIEZO2 PODXL2 POLD4 POLR2A POU2F3 POU3F1 PPP1R16B PPP1R36 PRDM1 PRDM16 PRIMA1 PRKAG2 PTGER2 PTGIS PTPRT PUM1 QRSL1 RAB11FIP4 RAB20 RAC3 RAMP3 RASL10B RASSF1 RASSF5 RBM4B RCOR1 RDM1 RECQL4 RGS19 RHBDL1 RING1 RIOK1 RIPK2 RIPK3 RND2 RNF144A RPUSD1 RSPO1 RXRG RYR2 SAMD11 SBF1 SCAP SCNN1A SEC62 SELENOW SFRP5 SFXN1 SGK3 SHD SLC12A7 SLC12A9 SLC16A11 SLC18A2 SLC26A4 SLC2A14 SLC30A2 SLC38A3 SLC39A8 SLC5A8 SLC60A1 SLC6A8 SLITRK1 SMARCD3 SMOC1 SMPD1 SOCS3 SOWAHA SP3 SPATS1 SSRP1 SSTR1 SSTR2 STMN1 SULT1A3 SUMO3 SV2A TAF10 TCL1A TENT5B TIAM1 TIGD5 TIGD6 TLL2 TMEM130 TMEM164 TMEM255B TNF TNFRSF18 TOP1MT TP73 TPSG1 TRPV4 TSPAN14 TTC22 TXNDC12 UBE2D4 UBE2E2 UBE3A UBE4A UBXN2A VAX2 VENTX VSX2 WT1 YTHDF1 ZDHHC1 ZDHHC3 ZDHHC8 ZMYND15 ZNF207 ZNF219 ZNF480 ZNF671 ZNF688 ZNF7 ZNF875

Column: pone.0020584.s003.xls-Table_S5_Normal_Mucosa_vs_HNSCC-Unnamed_1
Caption: in methylation between tumors and primary tumor xenografts. (Table 2 and Tables S1, S2, **S3**)  Normal Mucosa vs Cancer Cell Lines. Illumina probe ID and Gene name are listed.(XLS)  Click here for additional data file
Genes (2094): AACS AADAT ABCA3 ABCB7 ABCC5 ABCC8 ABHD1 ABO ABTB1 ABTB2 ACADS ACAT2 ACE ACHE ACOT12 ACOT4 ACP6 ACSL1 ACSL6 ACTA1 ACTC1 ACTL6B ACTN2 ADA ADAM11 ADAM17 ADAM33 ADAM8 ADAMTS10 ADAMTS18 ADAMTS8 ADAMTSL1 ADAMTSL2 ADAMTSL5 ADAP2 ADCY1 ADCY2 ADCY4 ADCY5 ADCY8 ADCY9 ADCYAP1 ADCYAP1R1 ADGRA2 ADGRG1 ADGRG6 ADGRL1 ADIPOR2 ADORA2B ADPRH ADRA1A ADRA1D ADRA2A ADRA2B ADRA2C ADRB1 ADRB3 ADSS1 AEBP1 AGAP1 AGPAT2 AGTR1 AHNAK AIFM3 AIP AJAP1 AK5 AKAP10 AKAP12 AKR7L ALAS1 ALDH1A2 ALDH1A3 ALDH1L1 ALDH5A1 ALG5 ALK ALKAL1 ALKBH7 ALOX15 ALOX5 ALPL ALX4 AMBP AMD1 AMN AMPH ANAPC16 ANGPT1 ANK2 ANKH ANKLE1 ANKMY1 ANKRD20A1 ANKRD33 ANLN ANP32A ANP32E ANTKMT ANXA6 AOX1 AP2A2 AP3B1 APCDD1 APH1B APLP1 APOBEC3G APPBP2 AQP11 AQP5 AR ARCN1 ARFGAP3 ARFIP1 ARHGAP4 ARHGDIG ARHGEF1 ARHGEF25 ARHGEF7 ARL10 ARL13B ARL6IP1 ARL8A ARMC7 ARMCX2 ARNT2 ART5 ARX ASB13 ASCL2 ASIC1 ASIC4 ASS1 ASTN2 ATF4 ATG10 ATM ATOX1 ATP10A ATP12A ATP2B2 ATP5IF1 ATP5MC2 ATP6V0C ATP6V1C2 ATP7B ATP8A2 ATP9B ATPAF1 AUP1 AUTS2 B3GALT5 B3GALT6 B3GAT1 B3GNT4 B4GALNT2 B4GALNT3 B4GALNT4 B4GALT3 B4GALT6 BAALC BACE2 BAD BAGE BAIAP3 BANK1 BARHL1 BARHL2 BATF3 BBS4 BCAN BCAP31 BCAR3 BCL2 BCL7C BCOR BDH1 BDNF BEND5 BHLHE22 BHMT BHMT2 BICD1 BICDL1 BIK BIN2 BLMH BLOC1S1 BLVRA BMAL1 BMP3 BMP4 BMP8A BMS1 BNC1 BNC2 BNIP3 BOC BOLL BPIFA2 BRAF BRF1 BRINP2 BRSK2 BTBD3 BTG3 BTG4 BUB1 C10orf95 C14orf39 C18orf54 C1QTNF5 C1orf115 C1orf116 C1orf198 C1orf21 C1orf87 C3orf38 C3orf62 CA13 CA3 CA4 CA5B CA7 CA8 CABP1 CABP7 CACNA1A CACNA1C CACNA1D CACNA1G CACNA1S CACNB2 CADM4 CADPS CALB1 CALCA CALCR CALHM2 CAMK1D CAMK2B CAMK2N1 CAMKK2 CAMLG CAMTA2 CAPN15 CARD11 CARM1 CARS1 CARTPT CASP2 CASP8 CASP9 CATSPERE CAV1 CBARP CBFB CBLC CBLN4 CBS CBX2 CBX4 CBX7 CCDC106 CCDC181 CCDC183 CCDC3 CCDC62 CCDC63 CCDC69 CCDC78 CCK CCKBR CCN1 CCNA1 CCND1 CCND2 CCNJ CD14 CD200 CD248 CD276 CD44 CD70 CD74 CD79B CD81 CD8A CD8B CD9 CDC25B CDC34 CDC42BPA CDC42EP5 CDCA8 CDH22 CDH5 CDH6 CDH8 CDH9 CDK14 CDK16 CDKN1C CDKN2A CDKN2B CDX1 CDX2 CEBPA CEBPG CELF6 CELSR2 CELSR3 CEND1 CERS2 CFAP418 CFAP44 CFAP45 CFAP53 CFAP91 CFD CGB2 CHAD CHCHD6 CHD5 CHFR CHGA CHGB CHODL CHPT1 CHRDL1 CHRDL2 CHRM2 CHRNA3 CHRNA4 CHRNB1 CHRNB2 CHST1 CHST10 CHST13 CHST14 CHST8 CHSY1 CIART CIC CIDEB CILP2 CIMAP3 CIMIP1 CISH CKB CKMT1B CKMT2 CLDN11 CLDN15 CLDN3 CLDN6 CLDN9 CLEC11A CLEC14A CLEC4D CLIC6 CLIP4 CLMP CLN8 CLSTN1 CLXN CMKLR1 CMTM3 CMTM8 CMTR1 CNFN CNIH2 CNIH3 CNN1 CNNM4 CNRIP1 CNTFR CNTN2 CNTNAP2 CNTNAP4 COL11A2 COL12A1 COL19A1 COL1A1 COL23A1 COL9A2 COL9A3 COLEC12 COMP COPG2 COQ8B CORO2A CORO6 CORO7 COX6A1 CPLX2 CPNE5 CPNE7 CPT1A CPT1C CPXM1 CPXM2 CR1 CRABP1 CRABP2 CRCP CRH CRHBP CRHR2 CRIP1 CRIP3 CRMP1 CRX CRYBA2 CRYGN CSF3R CSGALNACT1 CSMD1 CSMD2 CSMD3 CST6 CTDP1 CTH CTNNA2 CTNND2 CTSF CTSZ CTXN1 CUEDC1 CUL1 CUL3 CUX2 CX3CL1 CXCL12 CXCL16 CXCL5 CYB5A CYB5R2 CYB5R3 CYC1 CYGB CYP1B1 CYP24A1 CYP2E1 CYP7B1 CYTL1 CYYR1 DAB1 DAB2IP DAND5 DAP DAPK1 DAPK2 DAW1 DBN1 DCC DCDC2 DCHS1 DCUN1D3 DDAH2 DDB1 DDT DDX39A DDX6 DEFA1 DEFB119 DEGS2 DERL1 DES DEXI DFFA DGAT1 DGCR6 DGKD DGKI DGKZ DHH DHRS4L2 DIO2 DIPK1B DIRAS1 DIRAS3 DISP2 DKK1 DLEC1 DLK1 DLL3 DLX2 DLX5 DMAC2L DMRT1 DMRT3 DNAI4 DNAJB1 DNAJB14 DNAJB6 DNAJC6 DNM1 DNM2 DNM3 DNTTIP1 DOC2A DOCK2 DOCK3 DOCK8 DOK1 DOK5 DOLK DPM2 DPYS DPYSL4 DPYSL5 DRAXIN DRD1 DRD4 DRD5 DSN1 DTNA DTNB DTX1 DUS2 DUSP15 DUSP2 DUSP23 DUSP8 DYDC1 DYNLL1 DYNLL2 DYNLT5 DYRK1B DZIP1 ECEL1 ECHDC3 EDN3 EDNRB EEF1A2 EEF1D EEF1G EFCAB11 EFEMP1 EFEMP2 EFNB3 EGFL6 EGFL7 EGFR EGLN3 EGR2 EIF1B EIF4E EIF4EBP3 ELANE ELAPOR1 ELAVL3 ELMO1 ELMO3 ELN ELOB ELOF1 ELOVL2 EMILIN1 EMILIN2 EMILIN3 EML2 EMX1 EMX2 EN1 ENDOG ENKD1 ENO2 ENTPD3 ENTR1 EOMES EPB41L2 EPB41L3 EPDR1 EPHA10 EPHA2 EPHA7 EPHA8 EPHB6 EPHX3 EPO EPOR ERAS ERBB2 ERBIN ERG ERGIC3 ESM1 ESPN ESR1 ESR2 ESX1 ETNK2 ETV3 EVX1 EXOSC1 EYA2 EYA4 F2R F2RL3 F5 FAAH FABP3 FADS1 FADS2 FAHD1 FAHD2A FAM107A FAM120A FAM120B FAM13A FAM163A FAM193A FAM20A FAM3B FAM76A FAM78A FAM89A FAN1 FANCE FARP1 FBLIM1 FBLN2 FBN3 FBP1 FBXL14 FBXO15 FBXO25 FBXO32 FBXO39 FCGR2B FERD3L FEV FEZF2 FFAR2 FGF11 FGF17 FGF19 FGF20 FGF22 FGF3 FGF4 FGF8 FGFR3 FHIT FHL3 FIBCD1 FIBP FKBP11 FKBP1B FKBP7 FLNC FLT1 FLT3 FLT4 FLVCR2 FMNL1 FMOD FN3K FNDC4 FOSL1 FOXA1 FOXA3 FOXB1 FOXD1 FOXD2 FOXD4L1 FOXE1 FOXE3 FOXF1 FOXG1 FOXL1 FRAT1 FRAT2 FRMD5 FRMPD4 FRZB FSCN1 FSD1L FUCA1 FUOM FXYD7 FZD10 FZD3 FZD9 G0S2 GABBR2 GABRA2 GABRB1 GABRB2 GAD2 GAL3ST3 GALNT14 GALR1 GALR2 GAMT GAS2L2 GAS7 GATA2 GATA4 GATA5 GATA6 GATAD1 GBGT1 GCFC2 GCM2 GDF3 GDF5 GDF7 GDI1 GDNF GDPD4 GDPD5 GFI1B GFRA1 GGT5 GGT7 GIPC2 GJC1 GJD2 GLDC GLI2 GLI4 GLIPR2 GLIS2 GLMP GLP1R GLP2R GLRA3 GLRX3 GMDS GMEB1 GMFG GMPPB GNA11 GNA12 GNAI1 GNAI2 GNAS GNAZ GNG13 GNG4 GNG8 GNGT2 GNL3L GOLGA3 GOLM1 GORASP1 GPAA1 GPAT3 GPAT4 GPC2 GPC5 GPC6 GPR101 GPR135 GPR143 GPR148 GPR153 GPR160 GPR162 GPR173 GPR174 GPR25 GPR26 GPR27 GPR3 GPR6 GPR68 GPR78 GPRASP2 GPRC5B GPX3 GPX7 GRAP GRB10 GREM1 GRIA1 GRIA2 GRIA3 GRIA4 GRID2 GRIK3 GRIN1 GRIN2A GRIN2C GRIN2D GRIN3A GRK4 GRK5 GRM1 GRM6 GRSF1 GSC GSC2 GSPT2 GSTM2 GSTM3 GSTM4 GSTM5 GSX1 GTF3A GUCY2D GUSB GYG2 GYPC H2AC1 H2AC15 H2AC6 H3C4 H4C11 H4C12 H4C6 H4C8 HAAO HADH HAMP HAND1 HAND2 HAPSTR1 HARS2 HASPIN HBA1 HBA2 HBQ1 HBZ HCK HCN1 HCN2 HCRT HCRTR2 HDAC10 HDAC11 HDAC3 HELZ2 HES6 HEXIM2 HEYL HHIPL1 HIF3A HLF HMCES HMG20B HNF1B HNRNPU HOXA11 HOXA9 HOXB8 HOXC10 HOXC11 HOXC12 HOXD12 HOXD4 HOXD9 HPCA HPDL HPSE2 HRH1 HRH3 HS3ST2 HS6ST3 HSD17B4 HSF4 HSPA2 HSPA8 HSPB1 HSPB6 HTR2C HTR5A HTR6 HTRA4 HUNK HYAL1 HYAL2 HYCC1 HYDIN HYPK ICA1L ICAM1 ICAM4 ID4 IDUA IFFO1 IFI35 IFIH1 IGDCC4 IGF2 IGFBP3 IGFBP5 IGSF21 IGSF8 IHH IL10RB IL12RB2 IL15RA IL17RC IL17RD IL1R2 IL6ST IL9 ILF2 INA INPP5B INPP5F INPP5J INSR INSRR INTS15 IQGAP2 IQGAP3 IQSEC1 IRF4 IRF8 IRX2 IRX3 ISG20 ISL1 ISM2 ITGA1 ITGA4 ITGA9 ITGAL ITGB3 ITGB6 ITPKA ITPKB ITPR2 IZUMO1 IZUMO2 JAKMIP1 JOSD2 JPH3 JPT2 KANK4 KCNA1 KCNA3 KCNA5 KCNA6 KCNA7 KCNC1 KCNC3 KCNC4 KCND3 KCNE3 KCNG1 KCNG3 KCNH2 KCNIP1 KCNIP2 KCNIP3 KCNJ5 KCNJ6 KCNK10 KCNK13 KCNK15 KCNK17 KCNK3 KCNK4 KCNK5 KCNK6 KCNK9 KCNMA1 KCNMB4 KCNN2 KCNN3 KCNQ1 KCNQ2 KCNQ3 KCNQ4 KCNS2 KCNV1 KCTD8 KDSR KHDRBS2 KHDRBS3 KHNYN KIAA0040 KIAA0513 KIAA0930 KIAA1191 KIF17 KIF1A KIF3C KIF5A KIRREL2 KISS1R KIT KITLG KL KLC1 KLC2 KLF11 KLF15 KLF3 KLF8 KLHDC1 KLHDC8B KLHL34 KLK10 KLK7 KMT5C KREMEN1 KRT17 KRT19 KRT72 KRTAP13-4 KRTAP8-1 L3MBTL4 LAMA1 LAMA2 LAMA4 LAMA5 LAMB3 LAPTM5 LAT LAT2 LBX1 LDHAL6A LEP LEPR LGALS3 LGI3 LGMN LGR5 LGR6 LHFPL2 LHPP LHX2 LHX3 LHX5 LIG4 LIMK1 LIMK2 LIN28A LIN7A LIN7B LMO3 LMX1B LOXL1 LPA LPCAT1 LPL LRP11 LRRC17 LRRC3B LRRC42 LRRC56 LRRC57 LRRTM1 LTBP2 LTF LY6H LY6K LYL1 LYPD5 LZTR1 MACF1 MACROH2A1 MAFB MAGEA3 MAGEA6 MAGEB6 MAGED1 MAGEL2 MAGI2 MAL MAN1C1 MAN2C1 MANSC1 MAP3K6 MAP4K1 MAP4K2 MAP6D1 MAPK12 MAPK15 MAPK6 MAPK8IP1 MAPK8IP2 MAPK8IP3 MAPRE3 MARCHF10 MARK3 MAST1 MATK MBD4 MBNL1 MC1R MCAM MCF2L MCHR1 MCM10 MCM2 MDFI MED13L MEGF10 MERTK MESP1 METRN METTL9 MFGE8 MFNG MGAT3 MGMT MICAL1 MICOS13 MICU3 MIEF2 MIIP MIPOL1 MIXL1 MKX MLC1 MLLT6 MLNR MLPH MLST8 MLX MMP14 MMP2 MMP25 MN1 MND1 MNX1 MORN2 MOS MOSMO MOSPD3 MOXD1 MPG MPHOSPH8 MPP2 MPP3 MPST MRPL12 MRPL20 MRPS18C MRPS21 MS4A10 MSH5 MSH6 MSI1 MSRB1 MSTO1 MSX1 MT1A MT1F MT1G MT1H MT3 MTARC1 MTARC2 MTNR1B MTR MUC3B MXD4 MYBBP1A MYBL2 MYCL MYF5 MYH11 MYL9 MYLK MYO1E MYO3A MYO5A MYOD1 MYRIP NAALAD2 NACA2 NADSYN1 NALCN NANP NBPF3 NCKIPSD NCOA3 NCOA6 NCS1 NDRG4 NDUFA12 NDUFAF4 NDUFB10 NDUFS3 NDUFS8 NECAB2 NEFH NEFM NEIL1 NELL1 NELL2 NENF NES NETO1 NEURL2 NEUROD1 NEUROD2 NEUROD4 NEUROG1 NEUROG3 NFAM1 NFATC2 NFATC2IP NFIX NGF NHLRC1 NIBAN3 NID2 NKX2-5 NKX6-2 NLGN2 NLGN3 NLRP11 NLRP12 NLRP6 NLRP8 NMB NME1 NME4 NMUR1 NNAT NOC4L NOL10 NOL4L NOS1 NOS3 NOSIP NOTCH3 NOX4 NPAS1 NPAS4 NPB NPDC1 NPFFR2 NPPB NPPC NPR2 NPR3 NPTX1 NPTX2 NPY NR0B1 NR1D2 NR1H4 NR2E1 NR2F6 NRG1 NRN1 NRP2 NSD1 NSF NSG1 NSUN5 NT5C3B NT5DC1 NTAQ1 NTN3 NTNG2 NTRK3 NUAK1 NUDT15 NUP54 NUS1 OAS2 OCA2 OLFM2 OLIG3 ONECUT1 ONECUT2 OPCML OPRD1 OPRK1 ORAI2 OSBPL5 OSM OSMR OSR1 OSTM1 OSTN OTOP1 OTOP2 OTOP3 OTP OVOL1 OXCT1 OXCT2 P2RY11 P2RY12 P2RY6 P4HA2 PABPC1 PABPC3 PABPC5 PACSIN1 PAFAH1B1 PAGE5 PAH PAK1 PAK2 PALM2AKAP2 PAOX PAQR9 PARD6A PARP12 PATZ1 PAX3 PAX7 PCDH11X PCDH11Y PCDH20 PCDH8 PCDHAC1 PCDHB15 PCDHGA12 PCDHGB4 PCDHGB7 PCDHGC4 PCGF1 PCGF3 PCGF5 PCP4 PCSK1 PCSK1N PCSK6 PDCD1 PDCD6 PDE4B PDE8B PDE9A PDGFC PDGFRA PDGFRB PDIA2 PDK4 PDXK PDZRN3 PEAK3 PEG10 PEG3 PENK PEPD PEX5 PEX5L PEX7 PF4 PF4V1 PGAM2 PGAM5 PGAP4 PGBD5 PGF PGLYRP1 PGM5 PGPEP1 PHACTR3 PHF21B PHOX2A PI3 PIKFYVE PIP4K2A PIP5K1B PIR PITX2 PITX3 PKDREJ PKN1 PKN3 PKP2 PKP3 PLA2G15 PLA2G4C PLA2R1 PLAGL1 PLCB3 PLCD1 PLD5 PLEK2 PLEKHF1 PLEKHG6 PLEKHO1 PLEKHO2 PLIN2 PLLP PLOD2 PLPBP PLPPR4 PLXDC1 PNCK PNMA2 PODXL PODXL2 POLD2 POLD4 POLR2D POLR2E POLR2G POLR2K POMC POMT1 POU2F2 POU2F3 POU3F1 POU3F4 POU4F1 POU4F2 POU4F3 PPAN PPARA PPIE PPM1E PPM1M PPME1 PPP1R13B PPP1R13L PPP1R14C PPP1R16B PPP1R1A PPP1R36 PPP1R3C PPP2R5E PPP4R2 PPP4R4 PPT2 PRAC1 PRDM12 PRDM14 PRELID1 PREX2 PRG2 PRIMA1 PRKAR1B PRKAR2A PRKCB PRKG1 PRLHR PRMT8 PRND PROCA1 PROK2 PROKR2 PRPH PRR3 PRRT1 PRRT2 PRRX1 PRRX2 PRSS12 PRTFDC1 PRUNE2 PSD PSD3 PSMG2 PSTPIP2 PTCH2 PTEN PTER PTF1A PTGDR PTGER2 PTGER3 PTGIS PTH2R PTMS PTP4A2 PTPN1 PTPN12 PTPN18 PTPN20 PTPRJ PTPRN PTPRN2 PTPRO PTPRR PTPRT PTTG1 PURA PWWP2B PXDN PXMP4 PXN PYCARD PYGO1 QRFPR RAB11FIP4 RAB15 RAB21 RAB31 RAB33A RAB33B RAB37 RAB39B RAB3C RAB42 RAB4A RABL2B RAC3 RAD23A RAET1L RALGDS RALGPS1 RALY RAMP2 RAMP3 RARB RASGRF1 RASGRF2 RASGRP1 RASGRP2 RASIP1 RASL10A RASL10B RASL12 RASSF1 RASSF5 RAX RB1 RBFA RBFOX1 RBM4B RBP1 RBP4 RBP5 RCOR2 RECK RECQL4 RELN RERG RET RFC1 RFC2 RFFL RFK RFX6 RGS4 RGS7 RHBDL1 RHCG RHOD RHOF RHOQ RIC3 RIMS4 RIN1 RIPK3 RIPOR1 RIPPLY3 RMDN3 RND1 RND2 RNF103 RNF114 RNF125 RNF144A RNF207 RNF6 RNPEPL1 ROR2 RORA RPL31 RPL39L RPL4 RPL8 RPRD1B RPS6KA2 RPUSD1 RRAGC RRP7A RSL1D1 RSPH14 RSPH9 RSPO1 RTBDN RTEL1 RTN1 RTN2 RTN4RL2 RTRAF RUNDC3A RUNX3 RUSC2 RXRG RYR1 RYR2 S1PR3 SAE1 SALL1 SALL3 SAMD11 SAMD14 SAMD8 SAP130 SARM1 SBF1 SCARA3 SCARB2 SCARF2 SCCPDH SCG3 SCGN SCN3B SCN5A SCNN1B SCNN1G SCP2 SCRN3 SCRT2 SCTR SCUBE1 SCUBE3 SCYL1 SEC14L3 SEC31B SEC62 SEMA3B SEMA3C SEMA5A SEMA6B SEMA6C SEMA7A SENP5 SERHL2 SERPINB9 SERPINE2 SEZ6L SFN SFRP1 SFRP2 SFRP4 SFRP5 SH2D3C SH3BP2 SH3GL2 SH3GLB1 SH3TC2 SHANK2 SHD SHF SHH SHISA4 SHKBP1 SHOC1 SIDT1 SIM2 SIRPA SIX6 SKAP1 SLC10A4 SLC10A7 SLC12A5 SLC13A5 SLC15A1 SLC15A3 SLC16A11 SLC16A12 SLC16A6 SLC16A8 SLC18A2 SLC18A3 SLC1A1 SLC1A5 SLC22A16 SLC22A3 SLC24A2 SLC24A3 SLC25A24 SLC25A34 SLC25A39 SLC26A4 SLC27A2 SLC29A1 SLC2A11 SLC2A14 SLC2A4RG SLC30A2 SLC30A3 SLC30A4 SLC31A2 SLC34A2 SLC35G1 SLC35G2 SLC35H1 SLC38A3 SLC38A4 SLC40A1 SLC43A1 SLC46A2 SLC49A3 SLC4A11 SLC5A1 SLC5A5 SLC5A7 SLC5A8 SLC60A1 SLC66A2 SLC67A1 SLC6A1 SLC6A2 SLC6A20 SLC6A3 SLC6A4 SLC6A7 SLC75A1 SLC7A10 SLC9A2 SLC9A3 SLCO2A1 SLIT1 SLITRK1 SLITRK3 SLITRK4 SMARCD3 SMIM29 SMOC1 SMOC2 SMPD3 SMURF2 SNAI1 SNAP25 SNAPC5 SND1 SNN SNRNP200 SNRPB2 SNRPN SNTB1 SNTG1 SNX11 SNX22 SNX9 SOCS1 SOCS2 SORBS3 SOSTDC1 SOWAHA SOX1 SOX11 SOX17 SOX3 SOX8 SOX9 SPAG17 SPAG6 SPAG8 SPARC SPAST SPATS1 SPDYA SPMIP5 SPSB1 SPSB2 SPTB SPTSSB SQLE SRD5A2 SRF SRSF7 SRXN1 SSBP3 SSH3 SSRP1 SST SSTR1 SSTR2 SSTR4 SSTR5 ST3GAL4 ST6GAL1 ST6GALNAC5 ST6GALNAC6 ST8SIA1 ST8SIA2 ST8SIA4 ST8SIA5 STAC2 STARD13 STAT3 STAT5A STBD1 STEAP1 STEAP4 STIM1 STK33 STMN1 STMN3 STOM STUB1 STX11 STX16 STX2 SUCO SULT1A1 SULT1A3 SULT1B1 SULT4A1 SUMO3 SUSD3 SV2A SYDE1 SYK SYN2 SYNE1 SYNGR1 SYNJ2 SYNM SYT12 SYT2 SYT4 SYT6 SYT7 SYT9 TAB1 TAC1 TACR1 TACR3 TACSTD2 TAF10 TAFA4 TAMALIN TBC1D1 TBC1D14 TBC1D31 TBCD TBX20 TBX21 TBX4 TBX5 TBX6 TBXA2R TBXT TCEAL2 TCF15 TCF19 TCF21 TCF7 TCF7L1 TCL1A TCP11 TDRD5 TECR TEKT2 TEKT3 TENT5B TERT TESK1 TF TFAP2B TFAP2E TGFB3 TGFBRAP1 TGIF2 TGIF2LX THBS2 THBS4 THRB THY1 TIAM1 TIGD3 TIGIT TIMM9 TIRAP TLCD1 TLCD3A TLCD3B TLE2 TLE6 TLR2 TLX3 TM2D3 TM4SF1 TM4SF19 TM6SF1 TMEFF1 TMEFF2 TMEM11 TMEM115 TMEM121 TMEM121B TMEM130 TMEM132A TMEM164 TMEM171 TMEM176A TMEM186 TMEM234 TMEM255B TMEM38A TMEM38B TMEM40 TMEM42 TMEM45B TMEM59 TMEM59L TMEM80 TMEM98 TMOD4 TMPRSS2 TNF TNFAIP8 TNFRSF10B TNFRSF10C TNFRSF10D TNFRSF11A TNFRSF11B TNFRSF13C TNFRSF17 TNFRSF18 TNFRSF1B TNFRSF25 TNFRSF4 TNFRSF8 TNFSF4 TNIP2 TNNI3 TNNT1 TNPO1 TNS2 TOMM20L TONSL TP53I3 TP73 TPBG TPI1 TPPP TPRKB TPRN TPTE TRAF3 TRAPPC1 TREX1 TRH TRIM17 TRIM29 TRIM58 TRIM9 TRIP10 TRMU TRPA1 TRPC1 TRPC3 TRPC4 TRPV4 TSC22D3 TSHR TSHZ3 TSPAN32 TSPAN5 TSPYL5 TTC22 TTLL11 TTYH1 TTYH2 TUBA8 TUBB2B TUT7 TWF1 TWF2 TXNL4A UAP1L1 UBE2D4 UBE2E3 UBE2H UBE3A UBE4A UBL5 UBTD1 UBXN10 UBXN2A UCHL1 UCHL5 UCK1 UCN UCP1 UCP2 ULBP2 UNC50 UNC5C UPF3A UQCC2 USF1 USH1C USP2 USP20 USP32 UTF1 UTP25 VAMP5 VASH1 VAV1 VAX1 VAX2 VCY VDAC1 VENTX VGF VILL VIPR1 VIPR2 VLDLR VPS25 VPS28 VPS54 VSX1 VSX2 VWC2 WDR37 WEE1 WFDC1 WFIKKN1 WFS1 WHRN WIF1 WIPF1 WIPI2 WNK2 WNK4 WNT11 WNT2 WNT3 WNT5A WNT5B WRAP73 WRN WT1 XBP1 XKR6 XYLT2 YBX2 YIF1B YPEL1 YTHDF1 ZBTB16 ZBTB25 ZCCHC12 ZDHHC1 ZDHHC15 ZDHHC24 ZDHHC3 ZER1 ZFP28 ZFP41 ZFP42 ZFP82 ZIC1 ZIC3 ZIM2 ZMYND10 ZMYND12 ZMYND15 ZNF132 ZNF135 ZNF148 ZNF154 ZNF19 ZNF215 ZNF236 ZNF248 ZNF264 ZNF287 ZNF3 ZNF318 ZNF32 ZNF331 ZNF354C ZNF415 ZNF442 ZNF454 ZNF471 ZNF480 ZNF491 ZNF540 ZNF541 ZNF574 ZNF575 ZNF577 ZNF580 ZNF593 ZNF625 ZNF641 ZNF652 ZNF655 ZNF660 ZNF667 ZNF671 ZNF677 ZNF688 ZNF71 ZNF710 ZNF804A ZNF85 ZNF875 ZP3 ZPBP2 ZSCAN1 ZSCAN12 ZSCAN18

Column: pone.0020584.s007.xls-Tumor_XGvNormal_BH05_txt-Gene
Caption: significant differential methylation between tumors and cell lines for all specimens (Figure 3 and **Table S7**)  Gene list used for selection of bisulfate sequencing primer targets. Illumina probe ID, gene name, and statistical significance of each target is provided.(XLS)  Click here for additional data file
Genes (132): ADAMTS18 ADCY4 ADCY8 ADGRG3 ALDH1A2 ALX4 AMT ATP10A ATP2B2 ATP4B ATXN3 B3GALT5 BARHL2 BCAP31 BHMT BOLL BPIFA2 BRCA1 CA8 CCDC181 CDKN2A CFAP44 CIMAP1D CLDN11 CLDN18 CLIC6 CPNE6 CR1 CRH CST7 CXCL5 CYP21A2 DCAF4L2 DCC DEFA1 DEFB119 DNAJA4 DRD4 ELANE ELF4 EOMES FABP1 FFAR2 FOXL1 FXYD4 GABRE GALR1 GATA4 GLIS1 GML GNAS GREM1 GRIA2 GRM4 HOXA9 HOXD12 HOXD4 HOXD9 HSPB3 HYAL1 INA IRF8 KHDRBS2 KRTAP13-4 KRTAP8-1 LDB3 LIN7A MAGEA3 MAGEA6 MAGEA9 MAGEB6 MT1A MTNR1B MYOD1 NDUFA13 NEFM NETO1 NID2 NLRP11 NLRP8 NOS3 NPAS4 NPTX2 PABPC5 PAX3 PCDHGA12 PCDHGB7 PCDHGC4 PENK PIWIL2 POU4F2 PRAC1 PRDM14 PTGDR RAB11FIP2 RABGEF1 RYR2 SCNN1D SERPINA12 SHOC1 SIX6 SLC22A16 SLC2A14 SLC39A12 SLC4A1 SOX1 SOX11 SOX17 SPATA16 SRMS SST ST8SIA5 TBX20 TBX5 TCL1A TGIF2LX TLX3 TM4SF19 TPSD1 TRH TRIM58 TSPYL5 TTLL3 TXNL4A WRAP73 ZDHHC11 ZNF132 ZNF154 ZNF19 ZNF540 ZNF667 ZNF671
